Gene lists read by software from the paper's tables and supplementary files (Rummagene). Names were converted to human gene symbols, whatever the organism studied; row order is not kept.

Genes (38): BATF3 CCL2 CCL26 CCL3 CCND3 CD274 CD36 CD46 CEACAM6 CISH CTSC CXCL11 CXCL9 IFI35 IFIH1 IKBKE IL13RA1 ILF3 IRF7 LAMP3 LIF LTA LTF MALT1 MX1 MYD88 NOTCH2 PDCD1LG2 PLAU PTPN6 RAF1 S100A8 SOCS1 STAT1 STAT2 TAPBP TNF TNFSF10
Column: sciadv.adu9360_sm.pdf-1-Gene_symbol

Genes (41): ATG16L1 BCL10 CCL13 CCL18 CCL20 CCL8 CD14 CFB CTSS CX3CL1 CXCL1 CXCL10 FCER1A FKBP5 GBP1 GBP5 GZMB HAMP IDO1 IKZF2 IL18 IL2RA IL36R MAP4K4 MCL1 MUC1 NFATC2 NFKBIA NFKBIZ PLAAT4 PSMB10 PSMB9 PTGER4 SKI SLC2A1 STING1 TAP2 TFRC TNFRSF9 TRAF6 ZBTB16
Column: sciadv.adu9360_sm.pdf-2-NFATC3

Genes (40): ABCB1 CASP1 CCL5 CD24 CIITA CRADD CX3CR1 CXCL2 CXCR4 FADD FYN HLA-DOB IFITM1 IFNAR2 IL10 IL1RN IL2RB IL6 ITGAX JAK2 JAK3 KCNJ2 LILRA3 MAF MAPK14 NFKB2 PML PRKCD PSMB8 RORC RUNX1 TAP1 TLR1 TLR5 TNFRSF11A TNFRSF14 TNFSF15 TOLLIP TRAF2 UBE2L3
Column: sciadv.adu9360_sm.pdf-3-TNFRSF4

Genes (8): CD4 CD69 CD8A IL13 ITGA1 ITGAE NCAM1 PTPRC
Column: sciadv.adu9360_sm.pdf-32-Antigen

Paper: PMC12693980
